Paper: PMC5575985 (part 1 of 3)
Source: Rummagene, which extracts columns of genes from supplementary tables. Genes are given as human symbols even where the study used another organism, and not in the table's order.

Column: mp2016192a.nxml--UCSC_gene
Caption: was associated with alcohol intake: 363 CpGs in whole-blood samples of individuals of EA (**Table 3**)  The 30 most significant CpGs in relation to continuous alcohol intake in meta-analysis of whole-blood samples of European ancestryTXLNADENND2DPHGDHLMNAPEA15SPTBN1LETM1DIAPH1TRERF1GAL3ST4C10orf58KCNQ1SLC43A1CNTFSNORD30CPT1AHNRNPA1TBC1D24SEPT1TERF2ABHD15SC65MSI2SETBP1COMMD7
Genes (24): SEPTIN1 PHGDH TERF2 KCNQ1 PEA15 CNTF LMNA SPTBN1 SLC43A1 TXLNA PRXL2A SETBP1 COMMD7 ABHD15 TBC1D24 DIAPH1 DENND2D P3H4 HNRNPA1 CPT1A GAL3ST4 MSI2 LETM1 TRERF1

Column: mp2016192x1.docx-5-Gene
Caption: Click here for additional data file
Genes (32): DNMT3A EZR ZNF217 RREB1 JARID2 DNMT3B ARID1A KANK2 BMP2 FLCN TBL1XR1 PARP1 TXNIP HDAC4 NFIX GATAD2B NFIC ETV6 PRDM16 SOX18 ID3 RARA RERE SKI SMAD3 NSD1 TNF HEXIM1 JDP2 NR2F6 ZFHX3 WT1

Column: mp2016192x4.xlsx-ST15-Unnamed_1
Caption: Click here for additional data file
Genes (7): ADH1A ADH5 ADH6 ADH4 ADH7 ADH1B ADH1C

Column: mp2016192x4.xlsx-ST16-Unnamed_1
Caption: Click here for additional data file
Genes (19): ALDH1A3 ALDH3A1 ALDH6A1 ALDH18A1 ALDH3A2 ALDH1L2 ALDH8A1 ALDH9A1 ALDH3B2 ALDH1B1 ALDH2 ALDH1A1 ALDH7A1 ALDH16A1 ALDH3B1 ALDH5A1 ALDH1L1 ALDH4A1 ALDH1A2

Column: mp2016192x4.xlsx-ST17-Unnamed_1
Caption: Click here for additional data file
Genes (22): GABRA2 GABRG1 GABRG2 GABRA1 GABRB3 GABRA5 GABRD GABRA6 GABRR1 GABRQ GABRG3 GABRR2 GABRP GABBR1 GABBR2 GABRB1 GABRE GABRA3 GABRB2 GABRA4 GABRR3 GABARAP

Column: mp2016192x4.xlsx-ST18-Unnamed_5
Caption: Click here for additional data file
Genes (118): GASK1B NR2F6 TUBA8 TERF2 CDH2 ELN SHBG UBALD1 RGS10 SACK1F TOP1MT ZFAND4 DNMT3B ZNF710 CRISPLD1 FLI1 SLC5A10 LSM14A RAB34 CDC7 LTK HLA-E NAV1 RPL36AL MCM2 AKAP12 RREB1 PPIF ATOX1 SLC1A5 EXOSC10 PLA2G2C GNPTAB PGF EIF4E3 RNF144A SLC25A42 IRAG1 FGFBP2 NUP210 ARHGEF3 MBNL1 BAG6 MAD1L1 RIN3 KANK2 GABBR1 TAOK2 PRKAG2 CDH23 SLC35E3 JDP2 XYLT1 PRXL2A SPATA13 POU2AF3 PKM MYO1C ZNF318 ABHD15 LOXL2 RASL10B APOLD1 PARP1 RERE EZR SMAD3 WT1 SPOCK2 MSI2 GPT2 RIPOR1 GATAD2B ECHDC2 STARD10 DYRK2 HNRNPF VAMP2 SPTBN1 HNRNPA1 MPDU1 NUDT4 WARS1 CISD3 MGAT5B PLD4 VPS52 TMEM45B SLC37A1 COMMD7 HMGA1 PSMD1 CCDC71 KIF13A LDB2 SOX18 RAD51B CCDC88C ROM1 CHLSN SCAP NFIX ATP5MC2 SBK1 MLNR SETBP1 LMNA SUSD6 ITPR3 ETV6 SLC16A3 GRAP2 SLC52A3 ITIH1 LIMD1 ZFHX3 PHGDH PDF

Column: mp2016192x4.xlsx-ST19-Supplementary_Table_19_Association_Analysis_between_the_328_Sigificant_CpGs_and_Expression_Levels_of_Genes_within_1_Mb_in_Whole_Blood_Samples_of_European_Ancestry
Caption: Click here for additional data file
Genes (93): ADSL RAB34 APOBEC3H CCDC32 GRB10 PPDPF ATOX1 TC2N CXCR5 RABGAP1L CD14 CD248 CBFB RERE CYLD GRAP IFIT5 ARHGAP35 APOBEC3D LTBP3 SCP2 FASLG IFIT1 APOBEC3G GLMP CMTM3 PTTG1 CDH2 ODF4 SEPTIN1 CXXC5 APOBEC3C CCNJL HLA-DPA1 NSD1 STARD10 ADCY9 ATP2B4 APOBR SUN1 SPTBN1 GPT2 PARP3 TOP6BL LDLRAP1 GRPEL2 DGKG CD81 IFIT3 CHD3 UBXN10 PCED1B DUS2 LRRC8C ECHDC2 SMARCB1 GASK1B ATP8B2 WARS1 SETBP1 CALM1 FMOD TMEM144 RIPOR1 FOXN3 GAL3ST4 CD3G SNX8 TCEA3 CPT1A IFIT2 CHPT1 RCAN3 SLC7A11 ADAM28 NR2F6 LRP6 DNMT3A KEAP1 PHGDH SFMBT1 ZNF318 VPREB3 INPP5F IFT38 AP2S1 CHMP7 ZNF439 SPOCK2 TUFM CTSW BEST1 C11orf24

Column: mp2016192x4.xlsx-ST19-Unnamed_1
Caption: Click here for additional data file
Genes (62): TRERF1 RGS10 PHGDH PLD4 GAL3ST4 GASK1B LRP5 ROM1 TRA2B MPDU1 GNPTAB SEPTIN1 ID3 WARS1 GPT2 RAVER1 KANK2 ITIH1 NR2F6 ETV6 NRXN2 CARD11 SLC7A11 ITPR3 PTK6 SBK1 MAD1L1 CHLSN SMPD3 PARP3 LOXL2 ATOX1 GRB10 PDE6A FOXN3 SPOCK2 STARD10 IL6R LSP1 SLC38A2 DIAPH1 SLC1A5 DNMT3A ECHDC2 NMRAL1 SLC5A10 SACK1F SPTBN1 GABBR1 NSD1 LRRC8D CDH2 CCDC88C RIPOR1 RAB34 PLA2G2C CPT1A DDX6 RERE SETBP1 CCDC106 LMNA

Column: mp2016192x4.xlsx-ST20-Supplementary_Table_20_Association_Analysis_between_cg04781796_in_Gamma-Aminobutyric_Acid_A_Receptor_Delta_and_Genome-wide_Transcripts_P_1_4x10-6
Caption: Click here for additional data file
Genes (223): HLA-DOB CD79B STRBP IRF4 FCER2 QSOX2 TLR10 FAM111B RHOBTB2 EPB41L2 ZNF418 FCRL1 SHMT2 ZNF711 EIF2AK3 ZNF154 DRAM2 LEF1 PEG10 SLC30A4 CD22 CORO2B E2F5 BACH2 GEN1 SCN3A CCDC191 MEF2C HIP1R RABEP1 CD74 ITPR1 TC2N PMEPA1 SOX5 ADAM28 FCHSD2 USP6NL SPRY1 COL19A1 RAB30 GGA2 FCRL2 TCTN1 KLF8 POU2F2 IL4R FCMR TNFRSF13B PALM2AKAP2 GCNT1 ITK FCRL5 PLPP5 PLEKHF2 RFX5 PAWR CDCA7L SNX25 PTPRK TIMELESS ZDHHC23 SMARCB1 STX7 TRIO JCHAIN STAT4 BCL11A AEBP1 HLA-DPA1 HLA-DOA POU2AF1 ZDHHC21 NUP88 FAM177B REL CD83 LARGE2 BEND4 ADK SEL1L3 SLC6A16 CD40 SGCE NT5E IL6ST TPD52 UBE2E2 CCDC50 ADARB1 TSPAN13 ATP10D STAP1 ZCCHC7 ARHGAP24 TAPT1 BTLA HLA-DMB SLC15A2 TMEM156 TSPAN3 LARGE1 KBTBD8 CD19 GRK3 PRKCE PPM1K UGT8 RALGPS2 BIRC3 CCR6 CD180 NETO1 CAMK2D IL7 GNG7 VAV2 TCL1B TNFRSF17 PHTF2 DUS2 AFF3 TRAF5 HDAC9 TRAK1 FAABTP HVCN1 WEE1 RASGEF1B TCF4 RASGRP3 PDE7B CCSER1 EBF1 CD200 ARHGAP17 PIK3C2B PTPRO HLA-DRA INPP5F DSP CD79A SYVN1 AGPAT5 GLO1 CD72 IRF8 CYB561A3 FCRL3 TCL1A ZNF318 IKZF3 GLYATL1 SEMA4B PAX5 PRICKLE1 SNX2 ACBD3 CNTNAP2 APPL1 CD24 CD37 ZNF395 CXCR5 CLCN6 DNAJC10 ANGPTL1 MS4A1 DTX1 BHLHE41 DENND5B GPM6A FANCD2 P2RY10 PRKCA CD1C MGAT5 TXNDC5 MTSS1 EAF2 BANK1 KLHL5 COBLL1 KCNH8 LIX1 CR2 AP1S3 SESTD1 SLC38A11 PCDH9 DMXL1 ABCB4 KMO KHDRBS2 SYPL1 ELL3 CLEC17A VPREB3 ICOSLG MCM5 P2RX5 FCRLA OSBPL10 PARP15 GATM SYT17 HLA-DMA IFT57 BLNK SLC9A7 BLK CIITA TEAD2 TLE1 EZR MYO1E SWAP70 CDK14 NBEA ATP8B1 SETBP1 BACE2 QRSL1

Column: mp2016192x4.xlsx-ST21-Supplementary_Table_21_Association_Analysis_between_cg09577455_in_Gamma-Aminobutyric_Acid_B_Receptor_1_and_Genome-wide_Transcripts_P_1_4x10-6
Caption: Click here for additional data file
Genes (13): MAPK14 BST1 WDFY3 SERPING1 CR1 NLRC4 ANXA3 ACSL1 SIGLEC5 DSC2 ALPL FCAR KIF1B

Column: mp2016192x4.xlsx-ST28-Unnamed_1
Caption: Click here for additional data file
Genes (929): MGA KLHDC7B IFITM1 TRERF1 CBFA2T3 C10orf105 PSTPIP2 SOCS1 TAP2 ZMIZ1 CCDC68 PTPRCAP SAMM50 ODAD1 NRSN2 ANPEP TMEM121 PCED1B XYLT1 GPM6B SACK1A MAN1C1 FAF1 FIGNL2 NLRC5 CILP WDFY3 RPS6KA1 RGS12 PPM1F ITPK1 GRIK2 APOLD1 CREM PTGDR2 LRRC55 EFCC1 FAM193B MLNR GFRA4 FOXK1 RPL23 GASK1B IL1R2 STX2 SETD3 MOB3A BTBD19 ANGPTL2 PLEC CPT1A SFN AVP AFF1 PCSK5 CRISPLD1 NOD1 SOX18 DOCK9 CDH23 ZNF385D ZSCAN25 SLC3A1 ATOX1 SPG11 HLA-B LTB SZRD1 GALT RARG NCF4 TOP1MT KIF26B FDXACB1 COL1A1 WDR46 LYVE1 LSP1 GALNS AHCYL2 SCAMP2 PDE6A DIPK1A ZNF428 TRIM69 PPP1R10 CNNM2 OCLN SLC6A3 TICRR TBC1D1 RPS3 RBMS1 GNG12 ESRRG TBCD STARD10 ADCY9 USF2 DENND1C CCR8 GALNT9 TTC7A RNF220 LETM1 NRXN2 SCML4 LRP5 TMEM132C ALAS1 SYNGAP1 NMT2 ANO1 NOP56 RNF19A ATP8B4 LCN8 PDE7A NRARP GPATCH8 TCF4 CNBP PEX5L RGS6 SLC4A9 CHRNE ARHGEF11 MEOX1 UTP25 PAOX EP400 TRAF2 DDX60 MUC6 DMRT3 GIMAP1 HS2ST1 TAF1D GNB4 KCNQ1 TRPM2 RPTOR BANP PARP1 MAD1L1 GPR4 SMAP1 CEACAM21 TRADD P4HB RPS6KL1 TGFBRAP1 BAG6 FOXK2 GRIN2B RPL12 C1R JCHAIN IRS1 SLC20A1 SLC4A1 H2AZ2 LGR6 MSI2 LRRC4C RPAP3 PPP1R27 EHD4 RBM33 TUBA8 SETD1B HSP90B1 IER3 GSE1 KAT6A SYNE1 FLOT1 ACHE TG RBM47 ADGRG7 RBMS3 WWTR1 PYCR1 MMP14 RASGEF1C PHGDH FAAP20 NCF2 PPM1G FOXI2 IGF2R CNTF LRRN4 TMEM79 THADA MYBPC2 CSNK1A1 NFIC EIF4E3 CXorf38 TPST1 ESR1 MDC1 ETS2 ATG2A CEMIP TNFRSF11A ECHDC2 MACROD2 DSC2 PTK7 FBLN7 DNMT3B GADD45B CNDP2 TSPOAP1 EEIG1 PRKAG2 EEF1D HMGA1 FCER2 MRPL58 TUBA1B GABPB1 CWC25 SH2D3A SKI KLHL21 STK10 PLEKHG2 MPRIP EIPR1 SEMA3C MBNL1 PPP6R2 DYNLT4 ZMYM5 DIXDC1 HDDC3 TRIP6 PGF ALPG ACTB CREBBP CXCL3 CBR3 AHI1 ADAM33 PSORS1C1 MAGEE1 IGLON5 ARHGEF6 TBC1D24 MLXIP COMMD7 IL17RE CAND2 MYO1C ERC2 RUNX1 NEURL3 PRDM16 NFATC1 EMC1 CELF3 TRAF3 PDE1C PARP10 TXNIP LONRF1 GPR55 MYH10 RPS8 DDIAS NOTCH4 RPS18 MAST3 LENG8 ACTR3C CPNE1 NOS3 THBS1 SARM1 NFIX JDP2 LPCAT1 ADAMTS10 ACTN1 DBNDD2 MAP3K12 RPS6KA2 TVP23A BMP2 MLLT1 HLA-E CD1A RAD51B DIAPH1 RAB34 PHF19 ATP5MC1 FLI1 NUP210 DHX16 RHOF SHC1 RPL22L1 DTNB HPCAL1 ATXN7L3 ADSL PSIP1 GALNT2 RALGDS ELOVL7 TMEM45B PTCRA TYW5 ANKRD55 TACC1 GUCY2D ODC1 POU3F1 AHRR ROM1 LAG3 STAM2 LPIN1 AK1 ITIH1 ARGLU1 DUS2 PDF PARP9 DMTN TYMS DAAM2 ZNF532 MGAT5 ST3GAL1 C6orf132 ACYP1 FOXN3 FNDC8 LRRN3 CDC42SE1 CHID1 DLG4 VMP1 NCAM2 AHDC1 RPS5 CRAMP1 DHX9 TRIM26 CFAP43 NSD1 CIART TPRA1 SMYD4 DIP2C P4HA2 FAM43A CPEB1 CDC42BPB POU2AF3 ZMYND15 GLDN RHOG SLC52A2 ETV6 PALM EFS TPBG GLTPD2 ITGA2B STARD7 WT1 TMEM102 DELE1 ATL3 SRRT TMEM190 LRRC32 PRRT1 LIAT1 LRRFIP1 NDUFC1 RERE CCDC136 CDC42 ZCCHC14 POLR2A TRAF7 ZFHX3 POLR3GL COL23A1 VGLL4 KCTD9 SOCS3 IKZF1 GAL3ST2 EEF1B2 FBRSL1 SLC25A42 FAM168A UBASH3B ICA1 RCBTB1 SUSD6 PRMT1 TMEM44 MON1A RRP12 PACSIN2 HTR3D FGF18 GPR15 BST2 SLC16A1 FKBP5 FBXL8 TXNDC15 NCOA2 FSCN1 NKIRAS2 SLC1A5 RPL36AL PRDM2 HOXB3 HOXA7 SLC7A11 NME2 HLA-A SYNC PACS1 MMAA LRRC8D HIVEP1 P4HA3 SHBG RHBDL3 PFKFB3 YAP1 DCPS BCL9L TNS3 SMURF1 FEN1 CCL18 ZBTB4 SCARA3 GMFG TNXB FBLN2 NPM1 SLC22A15 HSD17B8 ANO7 SLC43A1 SGSM2 OBSCN CAVIN1 PRELP POLQ MIDEAS CLEC16A ITGAL CYRIA SHKBP1 ADAMTSL4 INO80D ELN BEND7 RCC2 PARP3 PXN B4GALNT1 SVOPL UBTD2 ZC3H3 PITPNM1 PTPRN2 BCL2 LARP4B GTPBP2 ZFAND4 HCFC1R1 TOLLIP EEFSEC LRRC17 PIGV DPP4 GAL3ST4 NADK2 REM2 ANP32A RFC2 BSN CXCR5 ATG13 POLE MTMR4 ATP6V1B2 BLK TECTA MCM2 SHANK2 HSDL1 XPO6 UBE2C ZNF608 PGC AKAP10 SPACA9 TRIM39 COLGALT2 CSAD DDR1 STIM1 RAP1GAP2 ATF4 ANKRD11 ITGA3 FNDC5 IQSEC1 SLC7A5 EXOC2 LRFN1 UVSSA SLC5A10 HDAC4 ACTA2 FAM91A1 SIRT5 PRR32 PPIF SACS PCNX3 ELK3 XPNPEP1 TGFBR2 ADD1 SCMH1 PTPRG DNMT3A MESP1 NUP58 SLFN12 NAXD ARL4C TPI1 SLC38A2 NR2E3 ZBTB17 IL7 LSM7 PATZ1 ALOX5AP FOXJ3 CHST11 SPINT1 PIWIL3 CISD3 MGRN1 OSBPL7 IRAK3 RAI1 CNPPD1 STX18 SMYD5 RPP21 CISH ZNF710 ELMO1 FLRT2 ZNF350 PIP5K1C DLEU7 RPUSD3 PRR15 RIPOR1 REX1BD PRR3 RASGRP1 FBXO44 ZNF727 ZNF77 PRF1 ZBTB7B TAOK2 ZNHIT6 PLEKHG4 STAT5B GAPDH CA12 EFR3A PCDHGA4 SIK3 ASCL2 CGAS RBM26 PCDHGB5 SLC3A2 DQX1 RSAD2 P3H4 SCD ARID3B GATAD2B AGPAT3 TENM4 INO80B HNRNPA1 LRRC20 FHOD3 PTGIR INPP5F CAMTA1 SHROOM4 F2RL3 AIM2 TRIM4 DPEP2 TTYH3 RGMA ADGRD1 FAM171A2 SORBS1 PARP11 CDT1 NTF3 SUCO INPP5K HEXIM1 TSKU ANKRD39 SRRM2 MGAT5B MTCL3 RPS6 MX1 XKR8 SCIMP URGCP MNMIP1 LHX6 ITPKA PARD3 SLC11A1 SDC1 ZC3H11A PXDN CASZ1 CAVIN2 FCAMR CAPZB SLC16A3 ESRP2 CYREN PRXL2A ESYT3 ABHD15 AGO2 SLX9 SFI1 TRRAP CDKN1C RPL13 PDLIM4 CCDC71 CHD3 ADORA2A DCTN1 DKK4 BTG2 ANK1 PTK6 USP7 SBNO2 MTSS2 PPM1L RGS10 RIN3 CTNNB1 GALC COMT CRHBP DOK2 SPMIP8 RPL28 COG2 ST7 TMIGD2 RARA ARRB1 PTH1R BMF CD38 PLEKHH1 PRSS23 HLA-F ARHGAP10 DLG2 ANKS3 PATL2 FGF2 MAB21L1 FCMR SYNCRIP ABAT SCAP FOXP4 MBD6 C1orf174 ERCC6 DHRS3 SLC38A10 ITGB4 ZFR2 CD5 XYLB PRELID3B SHD ICOS BAIAP2L2 KLHL26 FITM2 TRIM50 LOXL1 HK2 IFI44L TYMP AKAP9 PTK2 WASHC5 ARHGDIG OAS1 ZMYND8 RPL35 SLC2A4RG HNRNPUL1 DESI2 PAK4 CES3 C1RL GABBR1 MYLK SINHCAF DOLK CUX1 GPT2 DOT1L SCFD2 INHBA PITPNM2 KDM4B LRRC39 HMG20A HNRNPA2B1 ESAM GRK6 ZNRF1 TAFA5 CARS2 RNF144A FAM53B TSTD2 BRCA2 FXYD3 CAPN3 KIF1C ANKRD44 STAT5A TIGD1 USP22 GFI1 SLC67A2 SFSWAP SIAH2 TERF2 PDGFA GIGYF2 TAP1 IGF2BP2 TTLL11 LSM14A CYFIP1 GNPDA1 CLASRP ABCA2 RHOB HTRA2 RTEL1 LMO4 FGFBP2 TYW2 PNKD BIN2 CD84 ZNF805 FBXO5 CDC7 SCARB1 LDB2 SMAD6 KCNN4 ITPR3 PNPO BRD2 CEBPA SLC67A1 EXOC4 MRTFA LRPAP1 WARS1 MARVELD3 TM9SF4 CDK5RAP2 PLPPR3 CCDC25 SNTG1 DYRK2 SH3TC2 PAM SEMA7A TRAPPC9 FBXL18 NUDT4 PTPN18 KCTD14 SERP2 ALDH18A1 LMNB2 CYB5R3 HENMT1 TMEM273 ENTPD2 ATP6V0E2 MECOM CHD2 DOC2A ANP32B TRA2B GMDS STAT3 INTS13 TMEM51 PURA PITX2 BCAN ZNF217 TUBB PCCA TSC2 ATP5MC2 SEMA6B ACTR6 PFKFB4 BAHD1 PLCB2 PRKN SLC4A5 CTIF RELT ZNF267 DGKA CST11 IL18 SFXN5 CELF1 PLXNB1 GPANK1 TSPAN5 NCOR2 SERINC2 PKM HNRNPF CTDSPL NLRP6 ATP13A2 GNPTAB CLASP1 ESYT2 HEYL BCAM KIF22 CSRNP1 TRIM8 F5 RALA TNFAIP8 FLYWCH1 IGFBP7 PEA15 SBK1 PSMB8 CDPF1 KANK2 RPS12 RNF166 RPL7 ARHGEF3 TFDP1 ABCC2 TRIO TPCN1 KIF3C MAD2L1BP LIMD1 CCDC88C MIB2 NFE2L3 MRPS23 IFIT3 TANGO2 AXIN1 JARID2 LTK TANC1 CCDC92 HDAC3 AAK1 EIF4G1 SLC1A4 ZC3H13 ENOPH1 ADPRM

Column: mp2016192x4.xlsx-ST29-Unnamed_1
Caption: Click here for additional data file
Genes (645): RIN3 ANKRD55 DPP10 HK2 PYCARD MINK1 TANC1 HDLBP BRME1 TERF2 CPNE1 KSR1 HTT CASP10 BMF LETM1 KLB ITIH1 MDGA2 CRYBA4 NRG1 RPTOR SCNM1 CUX1 KLF6 MMP13 SBNO2 EEF1D DENND2D PRDM6 WDR90 PTPRCAP CA12 CASZ1 GGT1 ZNF76 ITGB2 PRR15 GASK1B HIF3A ACTB EP400 LY9 TNIK CCDC68 KANK2 CD46 PPP1R10 UGT8 RNF175 RNF39 TPD52 KAT6A PLXNA1 HIPK3 TBL1XR1 SLC2A1 MGLL CES3 PARP1 METTL25B SLITRK2 ARHGAP12 GATAD2B SYPL1 RIT1 AKAP6 PRKAG2 UBALD1 CD86 PFKFB4 SHROOM3 ADCY3 NAIF1 PSD4 PRDM8 CRLF3 RPS18 TRIM69 ETV6 BMP1 AAK1 ODAD1 ABHD15 RBCK1 SLC1A4 XXYLT1 UBXN10 PALM IGSF9B EPB41L2 APOLD1 HLA-E TTC28 ACTR3 CHPF BCL9 CD226 ZBTB16 SLC5A10 AHRR AP5Z1 ANKRD11 TRERF1 SLC20A1 OVCH1 BCO2 DCHS1 PAX5 GPR132 DYRK2 CDC42 RNF138 TMEM120B DEPDC1B ZC3H18 ATP6V0E1 ANXA6 PRELP HIVEP1 KCNQ1 PCF11 UFC1 ATP1B1 SIDT2 ZNF385D IL3 SLC16A1 DYNLL2 PXN LMAN2 ZBTB7B SLC16A7 INPP4B PLEKHG6 LRRC8D TMEM132A ANKRD6 HSPA1L ANP32A STK24 BLCAP CHD2 CX3CR1 CD247 TRAM1 NALF1 GPANK1 ZMYND15 SIAH2 XPOT AQP1 PRKCH LRP5 ALPP TPM3 SLC25A30 NXN ARID1A CAP2 ZNF20 CD81 SCLT1 TNS3 MEF2D ECE1 MOB1B ALDH3B1 KANSL3 ACKR5 KIT FBXL14 HBG2 FAM117A RARG MGAT5 SLC38A1 LIPC NRGN UCHL1 CD52 YWHAE IGF2BP2 ARSJ KIF26B NDUFC1 PAX9 PANK3 UBE3B LAMA3 FGF2 LRFN1 KIAA1217 TAOK2 DACT1 TACC1 PLEKHF1 SERPINE3 SETBP1 RALA CTDSPL LY86 ITPKA ZNF274 TBATA MAP4K4 ARL10 EXT1 CSRP1 LSM14A CENPN SIK3 HAND1 JARID2 ZNF577 BAHD1 SUGCT PLCL2 KCNA3 FAM78A TPBG PLAT HNRNPA2B1 FAM234B ZDHHC18 CTBP2 TOX CEACAM19 PLA2R1 FGFRL1 ELMO1 LAPTM5 MIDEAS SMAD3 PTEN DNMT3A RHOC NUPR1 MATR3 PDIA5 EIF4G1 DUSP6 NFIC RGS10 RASSF1 VAC14 ENOX1 SHBG LTBP3 CEMIP SOX17 ELK3 SERPING1 LYSMD1 DOT1L PRRT1 HDAC7 PIP4P2 DHX16 NUDT14 RPL5 PRXL2A ZNF827 ACADS PTK7 CDC42BPB DKK4 RUFY4 VPS52 TANK RHOG ESAM BAIAP2L2 MAB21L1 SLC2A4RG REV1 CPED1 ZBTB4 PAIP2B RREB1 CFAP44 RPL11 BCO1 PHGDH ORMDL3 PXDN TFAP2B RNF220 LARS2 LHPP IL27RA GPT2 GPR171 LRRC41 LHCGR MBNL1 USP22 LOC728743 F8 DHCR24 SH3BP5 TG P3H4 ZSCAN31 STK11 HTR2A ARID1B LDB1 RCC2 NHLH1 LIAT1 SOX18 CAMK2D CCR7 KCNC4 BAHCC1 ATP6V0D1 ZMIZ1 PRKG1 C1QTNF12 MTMR12 CEACAM21 MMP14 BHLHE41 C1QL4 ABCF2 ADCY4 RALGAPA2 CDH26 BANP STAT5A STOML1 CSF2 RPL36AL ABR TSPAN18 IL6R ATP13A2 SRXN1 HMGA1 DHX9 C3orf22 MSI2 USP12 TRIM26 NLRP12 LRIG1 PDE4D ABCC1 GAL3ST4 TMEM45B TNRC6B ETS1 NT5DC2 IQGAP2 PMF1 EEFSEC HEXIM1 ZNF487 MINDY1 GAPDH MAN1C1 ANK2 CHST11 LAMA5 PTK2B PIK3R5 DBNDD2 SIL1 AHCYL1 RPS15A STAT3 NRXN2 DHRS3 OXNAD1 ABTB2 CIB2 CHD3 STAB1 NDRG2 PNPLA7 NCOA2 C10orf105 CDK17 PIWIL3 TRA2B RUNX1 SLC52A3 DHX58 MAML3 VAPA SYT9 LYSMD2 TRAIP RAI1 SNX25 SCAP RPL12 UBASH3B IDH2 KHDC1 CYRIA EPHA4 NFIX ITPK1 C11orf91 SRF RPS6 HNRNPA1 CISD3 GNAQ PTK2 PRDM2 SMARCA4 VANGL1 PSMB8 FCMR SLC9A1 PRKAR1B HRC BBOX1 UBE2Q1 TLN2 AKAP13 IQSEC1 CDK13 DGKZ JDP2 RBM28 LHFPL3 EPAS1 TMEM100 CCDC71 DCAF1 SCARB1 SYNDIG1 TXLNA RELT FGGY KCNJ5 PRDM10 DTNA TSPAN14 IRAG1 ATF4 STC2 GNAI2 SUSD6 PNKD UBE2D3 LPIN1 CAP1 INO80 EVA1B GNPDA1 ABCA1 COL26A1 RAD51B SMAD2 PPAN ARHGEF17 RANBP10 TXLNB IKZF1 TP53BP2 ARHGEF3 SRSF3 CPXM1 NAT8 ARF5 ZNF710 HIVEP3 GRK5 MPPED2 ZFR2 UCP3 PPM1F HNRNPR ARL3 SLC49A3 BRSK2 INPP5A CERS6 SLITRK5 TXNIP LRRN3 MON1A KCTD8 PCSK1N CMSS1 CCIN TMEM185B CALCOCO2 MCU CCDC57 FKBP5 RFX1 GTPBP2 REPIN1 MSRA ZNRF1 CSNK1A1 DAAM2 GAS7 RPS12 CISH LNPEP SLC67A1 ITPKB PRPF39 CAMTA1 SIRT2 SNTG1 ARVCF SMPD3 MACF1 PACS1 SKI DNMT3B SLC2A6 TARS1 KIFC1 CHAMP1 TTLL10 URGCP CCDC85B ALOX5AP PLEKHA1 CLDN5 ZMYM5 RAB11FIP1 MAP3K6 EPC2 ADAMTS1 CTNND1 MAFG LOXL1 RASL10B HEMGN PEX14 INHBA PIK3C3 FAT3 IGDCC3 PFDN6 TMEM273 CADPS2 TPTE TENM4 SCML4 GRAP2 KCTD11 RASSF5 SZRD1 CSAD AK5 UFSP1 RORC TRIM15 LMO1 TGFBR2 GABBR1 XYLT1 NECTIN1 CETP TP63 SH3TC1 SCN2B TNFRSF11A SLC35B1 GLIPR1 PIP4K2A TNFAIP2 ANKS1B DGKA SUCLG1 RGS12 MAPKAPK3 INSYN2B DENND1B DCAF8 ATXN7L3 RFTN1 TACR1 GCSAM TMEM140 ARRB1 PRDM16 SLC16A3 RAP1A PITPNM1 RNF144A JAZF1 CKB USF2 IRS1 SLC1A5 ZNF627 TRIM71 ARHGAP18 LCK PRMT2 TBC1D24 RFX2 M1AP ZIC5 CCHCR1 RAVER1 GRB10 AUTS2 SLC7A11 TNXB ESYT2 IKZF4 ACTN1 COMT MCM2 CDH4 RFC2 LIMS1 ZSCAN18 PEBP4 ANKRD39 ZMYND8 RARA DMTN PSAT1 ST6GALNAC6 DIP2B SMAD6 PCDHGA4 RIIAD1 SPPL3 B3GALNT1 MAEA SEC14L1 EPHX3 DDAH2 IGFBP7 ELF1 LRRC17 LDB2 DRAXIN CUEDC1 PRODH

Column: mp2016192x2.xlsx-ST1-Unnamed_7
Caption: Click here for additional data file
Genes (101): PKM CHMP4C ITPR3 PRXL2A CFDP1 MIDEAS PHGDH FGF12 CALHM3 TREX1 XPO6 CPT1A MBNL1 TEKTL1 KIF22 MSI2 SINHCAF SGSM2 MBTPS1 PTK7 TENM4 GNPTAB ZFAND4 KIF3C MACROD2 TUBA8 CISD3 PPIF INPP5F CDH23 CYRIA EWSR1 CDH2 FNDC8 SBK1 XYLB HNRNPR ZMYND15 ACOT7 WARS1 AGO2 NLRP12 PRKCA ADGRD1 OAZ1 DYRK2 VPS52 PRKAG2 TBC1D24 TRA2B SERINC4 GRK6 RHOF SLC43A1 CCDC88C TGOLN2 FKBP2 PITPNM1 FLCN BCAN NUCLEOLIN SPTBN1 HMGA1 MMP13 P3H4 KAT6A ARMH1 MATR3 NCOA2 SLC7A11 PARVB DENND2D NFE2L3 HDAC4 KLF3 PPP1R18 TERF2 FOXN3 MLH1 TBL1XR1 ZBTB20 UCK1 SLC67A2 LSMEM1 FAM181B TNIK IRS1 CAND2 HLA-E CHLSN MRGPRF EZR ROM1 BTG2 CDC42SE1 RASL10B SACK1F SLC25A22 TVP23A MED11 TMEM45B

Column: mp2016192x2.xlsx-ST2-Unnamed_1
Caption: Click here for additional data file
Genes (242): FAM219A TENM4 RGS10 SLC25A42 SMPD3 PARP3 GATAD2B DIAPH1 SEPTIN1 MPDU1 B4GALNT1 GAL3ST4 RPL36AL NAV1 NMRAL1 EZR MGAT5B PDE6A STARD10 TBC1D24 ZBTB7B ESAM FOXN3 JDP2 CDH23 PLA2G2C PTK7 DMTN ATOX1 SLC38A10 SPOCK2 ANKS3 TBL1XR1 SMAD3 ELK3 TAOK2 TERF2 CHLSN GNPTAB KANK2 TVP23A LSP1 DGKZ SLC16A1 GRAP2 DOCK9 XPO6 EFCC1 ROM1 BMP2 KIF13A LETM1 RCC2 SLC2A4RG EDEM1 PLD4 PARP1 ARHGEF3 PTPRCAP LRATD2 PDF LRP5 PPIF COMMD7 TRA2B MCM2 GRB10 FLCN KIF17 DYRK2 BCAN DENND2D PNKD VPS52 AMOTL1 NR2F6 SLC16A3 SHBG PGF RASL10B RIN3 IL6R TPST2 VAMP2 ID3 IRS1 SLC35E3 SH2D3A SOX18 DGKA HLA-E PTK6 MTMR4 LIMD1 LOXL2 SCARB1 GASK1B HNRNPF PRRT1 FCMR EHD4 SLC7A5 SUSD6 ZNRF1 KCNQ1 EIF4E3 TMEM45B MLNR CDH2 RAVER1 ADGRD1 LRRC8D ZNF318 SCAP RPS3 RAD51B NSD1 ABHD15 IRAG1 CTIF XYLT1 CRISPLD1 ABHD14B MSI2 ACTB CCDC71 C1RL ARID1A SLC7A11 SLC37A1 LMNA SLC38A2 NFIX ZNF217 MAD1L1 MYO1C CISD3 GPT2 PRXL2A CPT1A ZNF710 CCDC106 RHOF DDX6 RIPOR1 TNF LTK INTS13 FGFBP2 FLI1 IRF2BPL JARID2 RERE EXOSC10 ELN RARA PKM PEA15 SLC43A1 NDUFC1 ATP5MC2 RAB34 GABBR1 FGF18 NUDT4 PYCR1 TUBA8 INPP4A SLC1A5 SLC5A10 PRKAG2 PSMD1 CCDC88C DBNDD2 DNMT3B SMAD6 RUNX1 CTPS1 SNTG1 NRXN2 GABRD DNMT3A MIDEAS ECHDC2 BAG6 IGF2R HNRNPA1 RREB1 CNTF CDC7 CSNK1D ITPR3 NUCLEOLIN ZFHX3 HDAC4 CES3 TXNIP WT1 AKAP12 ACTR3C LDB2 P3H4 PLEKHG4 SLC52A3 SPATA13 ZFAND4 DHX16 DCPS HEXIM1 SACK1F MBNL1 KIF1C ETV6 SPTBN1 TRERF1 WARS1 APOLD1 SKI HEMK1 ANKRD11 AHDC1 HMGA1 SBK1 TOP1MT PRDM16 CARD11 STC2 RNF144A LSM14A ITIH1 UBALD1 NUP210 TXLNA C10orf105 MACROD2 SETBP1 TMEM51 PHGDH POU2AF3 NFIC NUCKS1 PITPNM1

Column: mp2016192x2.xlsx-ST3-Unnamed_1
Caption: Click here for additional data file
Genes (97): ZFR2 SINHCAF KCNAB2 ABHD4 SCIMP TPST1 CELF4 ZNF275 VMP1 CCN5 TSKU POLR2A PLSCR1 ZMIZ1 BAHCC1 RGMB SOCS3 BTNL2 PRPF8 MGRN1 CDC42BPB GFI1 MOB3A SLC43A1 ZSCAN25 DLK1 BRSK2 ZNF761 P4HA3 OSBPL7 SYNE2 DYRK1A ZNRF2 SMAP1 ARID3B VGLL4 CARS2 MAML2 FBLN2 ABCA3 TRIM69 RPTOR HLA-E AGO2 GPR55 CCDC92 CSNK1D WRAP73 FCAMR PRR3 ZNF267 CELF1 HDAC4 SLAIN1 SCFD2 TOX3 CAND2 LDHB NFE2L3 ACYP1 TRIM39 SPIRE1 XXYLT1 RGS10 HNRNPA1 CHD3 AHRR LLGL2 PPM1F SLC20A1 CALHM4 PTBP3 IFITM1 NLRC5 NOTCH1 PTK2 NADSYN1 NEURL3 URGCP TSPOAP1 MX1 ANKS3 SLC7A5 MPRIP KLHL33 CPNE2 MYLK IFI44L RHOG SH2D6 DNAJB6 LRRC4C IFIT3 RAP1GAP2 SKI ITPK1 NARS1

Column: mp2016192x2.xlsx-ST4-Unnamed_1
Caption: Click here for additional data file
Genes (42): CD320 ZSCAN10 EBF3 SLC12A8 PHGDH SLC6A9 LRRC8D ZNF662 EFNB2 ENTREP3 NMNAT2 AP2A1 CTU1 RASA3 RHOBTB3 GRIN2B TGFBI SLC7A11 DYNLL2 PPT2 TLK1 MAB21L4 ERGIC1 ZNF264 GPT2 VWA3A ZNF774 RAB27A SLC43A1 SIK3 PTK7 CRELD2 TMED10 NADSYN1 VRTN CCDC154 MICOS13 FGF14 SLC1A5 TIGIT JDP2 DFFB
